Paper: PMC7596515
Gene lists read by software from the paper's tables and supplementary files (Rummagene). Names were converted to human gene symbols, whatever the organism studied; row order is not kept.

Column: 41598_2020_75541_MOESM2_ESM.xlsx-Table_S11-Table_S11_The_list_of_32_stromal_activation_genes
Caption: in cell migration, extracellular matrix disassembly, and EMT (Fig. 2C; Additional file 1: Table **S1**)  Supplementary Tables
Genes (32): AEBP1 ASPN BGN CALD1 CDH11 CDH2 COL10A1 COL1A2 COL6A2 COL8A2 CTHRC1 CTSK EFEMP2 FAP FBLN2 FN1 GAS1 GLT8D2 GREM1 ISLR LUM MMP11 MMP14 MXRA8 PRRX1 SFRP2 SFRP4 SULF1 TGFB3 TIMP2 TWIST1 VGLL3
